Source: Rummagene, which extracts columns of genes from supplementary tables. Genes are given as human symbols even where the study used another organism, and not in the table's order.

Genes (606): A4GALT, ACKR3, ACSS3, ACTA2, ADAM12, ADAMTS12, ADAMTS14, ADAMTS16, ADAMTS18, ADAMTS2, ADAMTS6, ADAMTS7, ADGRA2, ADORA1, AEBP1, AGTRAP, AMIGO2, ANGPTL2, ANKRD53, ANKRD65, ANOS1, ANTXR1, AOX1, APBA2, APBB1, APCDD1L, ARHGAP23, ARHGEF17, ARHGEF25, ARL4C, ARL4D, ARMCX1, ARMCX2, ARMH4, ARSI, ASPN, AXL, B4GALNT1, BARX1, BCAM, BEND6, BGN, BMP1, BRSK1, BTBD19, C1QTNF2, C1QTNF3, C1QTNF6, C1R, C1S, CALD1, CALHM2, CALHM5, CAVIN1, CAVIN3, CBX1, CCDC102A, CCDC184, CCDC74A, CCDC74B, CCDC8, CCDC80, CCIN, CCN1, CD248, CD276, CDH11, CDH2, CDKN1C, CDO1, CEBPB, CERCAM, CERS5, CHN1, CHRD, CHST12, CHST14, CHST3, CHSY3, CIBAR1, CILP2, CLCNKB, CLDN11, CLEC11A, CLEC2L, CLIP3, CLSTN2, CMKLR2, CMTM3, CNIH3, CNN3, CNPY4, COL10A1, COL11A1, COL12A1, COL16A1, COL18A1, COL1A1, COL1A2, COL24A1, COL3A1, COL5A1, COL5A2, COL6A1, COL6A2, COL6A3, COL8A1, COL8A2, COMP, COPZ2, CORIN, COX7A1, CPNE2, CPT1C, CPXM1, CPZ, CRISPLD1, CRISPLD2, CRYAB, CRYGN, CSDC2, CSRP2, CST1, CST2, CST4, CTF1, CTHRC1, CTSF, CTSK, CYB5R3, CYGB, CYP27C1, CYS1, DACT1, DACT3, DBN1, DCN, DIO3, DKK2, DKK3, DLG4, DLX5, DNM1, DOK5, DPYSL3, DPYSL4, DRC11, DSEL, DUSP14, DZIP1, EBF4, ECM1, ECM2, EDNRA, EFEMP1, EFEMP2, EFNB3, EFS, ELN, ELOVL4, EMILIN1, EMP3, EPDR1, ETNK2, EVA1A, EVA1B, EVC, EVC2, EYA4, FADS1, FADS2, FADS3, FAM133A, FAM171A2, FAM180A, FAM20C, FAM229B, FAM43B, FAM89B, FAP, FARP1, FBLN1, FBLN2, FBLN5, FBN1, FBXL2, FBXL7, FBXO17, FERMT2, FEZ1, FGD1, FGF1, FGF14, FGFR1, FHL3, FIBIN, FIGNL2, FKBP10, FKBP7, FN1, FNDC1, FOXS1, FRMD6, FSCN1, FSTL1, FSTL3, FXYD6, FZD1, FZD2, GALNT13, GALNT15, GAP43, GAS1, GBGT1, GCK, GDF6, GFPT2, GGT5, GLI1, GLIS2, GLRB, GLT8D2, GPC6, GPR161, GPR162, GPR68, GPSM1, GPX7, GPX8, GREB1, GREM1, GRID1, GRP, GSDME, GUCA1A, GXYLT2, HAS2, HDGFL3, HECW1, HES4, HEY1, HHIPL1, HIC1, HLX, HMCN1, HOMER3, HOPX, HOXA4, HOXD9, HS3ST3A1, HSD11B1L, HSD17B14, HSD17B6, HSPB2, HTRA1, HTRA3, ID3, IGDCC4, IGF2, IGFBP3, IGFBP4, IGFBP6, IGFBP7, IGLON5, INAFM1, INHBA, INMT, INSYN1, ISLR, ISM1, ISYNA1, ITGA11, ITGA5, ITGB5, ITGBL1, JPH3, KANK4, KCND2, KCNE4, KERA, KIAA1755, KIF3C, L1CAM, LARP6, LBH, LDOC1, LEF1, LGALS1, LHFPL6, LIMS2, LMCD1, LOX, LOXL1, LOXL2, LOXL3, LOXL4, LRCH2, LRP12, LRRC15, LRRC17, LRRC32, LRRN2, LRRN4CL, LTBP2, LTBP3, LUM, LZTS2, MAGED4B, MAGEH1, MAGEL2, MAMSTR, MAP1A, MAP3K12, MARVELD1, MATN3, MCRIP1, MEDAG, MEIS3, MEX3B, MFAP4, MFAP5, MFGE8, MFRP, MGP, MKX, MLLT11, MMP11, MMP14, MMP17, MMP19, MMP2, MMP23B, MN1, MOV10L1, MOXD1, MRAS, MRC2, MRGPRF, MSC, MSRB3, MXRA7, MXRA8, MYH10, MYL3, MYL6B, MYL9, NAALADL1, NACAD, NALCN, NAP1L3, NAT14, NCKAP5L, NDN, NFATC4, NGF, NID2, NKAIN4, NKD2, NKX3-2, NLGN2, NNMT, NOG, NOTCH3, NOX4, NPR3, NPTXR, NREP, NRK, NRSN2, NTM, NTNG2, NUAK1, NUDT10, NUDT11, NUMBL, NXN, OBSL1, OLFM2, OLFML1, OLFML2B, OLFML3, OMD, ORAI2, OXT, P3H1, P3H3, P4HA3, PALM, PARD6G, PCDHB2, PCDHB3, PCDHB4, PCDHB5, PCDHGA3, PCOLCE, PCYT1B, PDGFB, PDGFC, PDGFRB, PDGFRL, PDLIM3, PDLIM4, PDLIM7, PDPN, PEA15, PGF, PHLDB1, PHYHIPL, PIANP, PKD2, PKIG, PLA2G5, PLAC9, PLAT, PLOD2, PLPP4, PLPP7, PLPPR3, PLSCR3, PLTP, PMEPA1, PMP22, PNMA8A, PNMA8B, PODN, PODNL1, POGLUT2, POMC, POSTN, PPP1R14A, PRAF2, PRDM6, PRELP, PRICKLE1, PRKD1, PRRX1, PRSS23, PTGER3, PTH1R, PTHLH, PTK7, PTMS, PTPRN, QPRT, RAB31, RAB34, RAB3IL1, RADIL, RAMP2, RARRES2, RASL10B, RASL12, RBMS1, RBP1, RCN3, REEP2, RGS4, RHOBTB3, RILPL1, RING1, RND2, RNF144A, ROR2, RTL8B, RTN4RL2, SALL2, SALL4, SAMD11, SCARF2, SCHIP1, SCT, SCUBE3, SDC2, SELENOM, SEMA4C, SERPINF1, SERPING1, SERPINH1, SFRP2, SFRP4, SFXN3, SGCE, SH3PXD2B, SHANK1, SHC4, SHF, SHISA2, SHISA4, SLC22A17, SLC24A2, SLC24A3, SLC29A4, SLC39A13, SLC45A1, SLC4A3, SMARCD3, SMIM10, SMIM3, SMO, SMTNL2, SNAI1, SNAI2, SORBS3, SORCS2, SOX11, SOX4, SPACA6, SPARC, SPHK1, SPOCD1, SPOCK1, SPON2, SPSB1, SPSB4, SRPX, SRPX2, SRRM3, SSC5D, ST3GAL4, ST6GAL2, ST6GALNAC5, ST8SIA2, STC2, STON1, STRA6, SUGCT, SULF1, SV2A, SYCE1L, SYDE1, SYNC, SYNDIG1, SYT3, TAFA5, TAGLN, TCEA2, TCEAL7, TCF7L1, TEAD2, TENM3, TENM4, TGFB1, TGFB1I1, TGFB2, TGFB3, TGFBI, THBS2, THBS3, THPO, THY1, TIMP1, TIMP2, TIMP3, TMEFF1, TMEM119, TMEM121, TMEM158, TMEM169, TMEM200B, TMEM204, TMEM240, TMEM45A, TMEM65, TMSB15A, TNFAIP6, TNFSF4, TPST1, TRO, TSHZ3, TSPAN4, TSPAN9, TUB, TUBA1A, TUBB3, TUBB6, TUSC3, TWIST1, TWIST2, UBE2E2, UBE2QL1, UBTD1, UCHL1, VASH2, VASN, VAT1, VCAN, VEGFB, VEGFC, VGLL3, VIM, VKORC1, VSTM4, WDR86, WNT11, WNT2, WTIP, YPEL4, ZCCHC24, ZFHX4, ZFPM2, ZNF362, ZNF365, ZNF423, ZNF469, ZNF853, ZSWIM4
Column: Table_3.XLSX-Sheet1-Table_S3
Caption: cBioPortal (http://www.cbioportal.org) for cancer genomics (|Spearman's r| ≥ 0.4) and Coexpedia (http://www.coexpedia.org) (details in **Table S3**)  745 genes co-expressed with MAGP1 in GC  Click here for additional data file

Genes (256): ABCB4, ADAM12, ADAMTS12, ADAMTS2, AEBP1, ALDOC, ANGPTL2, ANTXR1, APOC2, ATP10D, AXL, BGN, BMERB1, BMP1, BMP4, BNC2, C1QTNF3, C1S, CALD1, CALU, CAMK2N1, CAPZA2, CAVIN1, CCDC80, CCN2, CCN4, CD248, CD99, CDH11, CILP2, CITED1, CKS1B, CLEC11A, CMTM3, CNP, CNRIP1, COL10A1, COL12A1, COL15A1, COL16A1, COL1A1, COL1A2, COL2A1, COL3A1, COL4A1, COL4A2, COL5A1, COL5A2, COL6A1, COL6A2, COL6A3, COL8A2, COL9A2, COPZ2, CORIN, CREB3L1, CRISPLD2, CTHRC1, CTSK, DACT1, DBN1, DCN, DKK3, DPH2, DPYSL3, DPYSL4, EDNRA, EFEMP2, EGFL6, EMILIN1, ENO2, FAP, FBLN1, FBLN2, FBLN5, FBN1, FBN2, FBXL7, FERMT2, FEZ1, FIBIN, FILIP1L, FKBP14, FKBP9, FLNA, FN1, FNDC1, FRMD6, FSD1, FSTL1, FXYD6, FZD2, GALNT10, GAS1, GFPT2, GJA1, GLT8D2, GNB2, GPR137B, GPR161, GPX7, GPX8, GUCY1A1, GUCY1B1, GXYLT2, HCFC1R1, HIRIP3, HMCN1, HTRA1, HYAL2, IGFBP7, IL1R1, INHBA, ISLR, ITGA11, ITGAV, ITGBL1, JAM3, JCAD, KDELR3, LAMA2, LAMB1, LDB2, LGALS1, LHFPL6, LOX, LOXL1, LOXL2, LPCAT4, LRRC15, LRRC17, LTBP2, LTBP4, LUM, MDK, MEOX1, MEST, MFAP5, MICAL2, MMP11, MMP14, MMP2, MRGPRF, MT1E, MXRA5, MXRA8, MYL6B, MYL9, NBL1, NID2, NINJ2, NNMT, NOX4, NPTX2, NREP, NUAK1, OLFML1, OLFML2B, OMD, P3H1, PALLD, PBX3, PCDH7, PCOLCE, PDGFRA, PDGFRB, PDLIM2, PDPN, PHC2, PKM, PKP1, PLAU, PLOD1, PLOD2, PLPP4, PLXDC2, PLXNA1, PLXND1, PMEPA1, PMP22, PODN, POGLUT2, POSTN, PPIC, PRICKLE1, PRR16, PRRX1, PTK7, PXDN, PYCR1, RAE1, RARRES2, RASGRF2, RBP1, RCN3, RHOBTB1, RNF144A, RUNX2, SALL2, SCAMP1, SDC2, SERPINE1, SERPINF1, SERPING1, SERPINH1, SFRP2, SH3KBP1, SHB, SLC39A14, SLC47A1, SMURF2, SNRPB, SOX4, SPARC, SPOCK1, SPON1, SPON2, SRPX2, ST6GAL2, STEAP1, STRA6, SULF1, SYNDIG1, TAGLN, TCF4, TGFB1I1, TGIF2, THBS2, THY1, TIMP2, TIMP3, TMEFF1, TMEM119, TMEM185B, TMEM204, TMEM45A, TMEM47, TNC, TNFAIP6, TPBG, TPM1, TPM2, TRAF1, TRIB2, TRO, TUBA1A, VCAN, VIM, VKORC1, ZEB1, ZFPM2, ZNF469, ZNF512B, ZNF516, ZNF521, ZNF574
Column: Table_3.XLSX-Sheet1-Unnamed_1

Genes (712): A4GALT, ABCB4, ACKR3, ACSS3, ACTA2, ADAM12, ADAMTS12, ADAMTS14, ADAMTS16, ADAMTS18, ADAMTS2, ADAMTS6, ADAMTS7, ADGRA2, ADORA1, AEBP1, AGTRAP, ALDOC, AMIGO2, ANGPTL2, ANKRD53, ANKRD65, ANOS1, ANTXR1, AOX1, APBA2, APBB1, APCDD1L, APOC2, ARHGAP23, ARHGEF17, ARHGEF25, ARL4C, ARL4D, ARMCX1, ARMCX2, ARMH4, ARSI, ASPN, ATP10D, AXL, B4GALNT1, BARX1, BCAM, BEND6, BGN, BMERB1, BMP1, BMP4, BNC2, BRSK1, BTBD19, C1QTNF2, C1QTNF3, C1QTNF6, C1R, C1S, CALD1, CALHM2, CALHM5, CALU, CAMK2N1, CAPZA2, CAVIN1, CAVIN3, CBX1, CCDC102A, CCDC184, CCDC74A, CCDC74B, CCDC8, CCDC80, CCIN, CCN1, CCN2, CCN4, CD248, CD276, CD99, CDH11, CDH2, CDKN1C, CDO1, CEBPB, CERCAM, CERS5, CHN1, CHRD, CHST12, CHST14, CHST3, CHSY3, CIBAR1, CILP2, CITED1, CKS1B, CLCNKB, CLDN11, CLEC11A, CLEC2L, CLIP3, CLSTN2, CMKLR2, CMTM3, CNIH3, CNN3, CNP, CNPY4, CNRIP1, COL10A1, COL11A1, COL12A1, COL15A1, COL16A1, COL18A1, COL1A1, COL1A2, COL24A1, COL2A1, COL3A1, COL4A1, COL4A2, COL5A1, COL5A2, COL6A1, COL6A2, COL6A3, COL8A1, COL8A2, COL9A2, COMP, COPZ2, CORIN, COX7A1, CPNE2, CPT1C, CPXM1, CPZ, CREB3L1, CRISPLD1, CRISPLD2, CRYAB, CRYGN, CSDC2, CSRP2, CST1, CST2, CST4, CTF1, CTHRC1, CTSF, CTSK, CYB5R3, CYGB, CYP27C1, CYS1, DACT1, DACT3, DBN1, DCN, DIO3, DKK2, DKK3, DLG4, DLX5, DNM1, DOK5, DPH2, DPYSL3, DPYSL4, DRC11, DSEL, DUSP14, DZIP1, EBF4, ECM1, ECM2, EDNRA, EFEMP1, EFEMP2, EFNB3, EFS, EGFL6, ELN, ELOVL4, EMILIN1, EMP3, ENO2, EPDR1, ETNK2, EVA1A, EVA1B, EVC, EVC2, EYA4, FADS1, FADS2, FADS3, FAM133A, FAM171A2, FAM180A, FAM20C, FAM229B, FAM43B, FAM89B, FAP, FARP1, FBLN1, FBLN2, FBLN5, FBN1, FBN2, FBXL2, FBXL7, FBXO17, FERMT2, FEZ1, FGD1, FGF1, FGF14, FGFR1, FHL3, FIBIN, FIGNL2, FILIP1L, FKBP10, FKBP14, FKBP7, FKBP9, FLNA, FN1, FNDC1, FOXS1, FRMD6, FSCN1, FSD1, FSTL1, FSTL3, FXYD6, FZD1, FZD2, GALNT10, GALNT13, GALNT15, GAP43, GAS1, GBGT1, GCK, GDF6, GFPT2, GGT5, GJA1, GLI1, GLIS2, GLRB, GLT8D2, GNB2, GPC6, GPR137B, GPR161, GPR162, GPR68, GPSM1, GPX7, GPX8, GREB1, GREM1, GRID1, GRP, GSDME, GUCA1A, GUCY1A1, GUCY1B1, GXYLT2, HAS2, HCFC1R1, HDGFL3, HECW1, HES4, HEY1, HHIPL1, HIC1, HIRIP3, HLX, HMCN1, HOMER3, HOPX, HOXA4, HOXD9, HS3ST3A1, HSD11B1L, HSD17B14, HSD17B6, HSPB2, HTRA1, HTRA3, HYAL2, ID3, IGDCC4, IGF2, IGFBP3, IGFBP4, IGFBP6, IGFBP7, IGLON5, IL1R1, INAFM1, INHBA, INMT, INSYN1, ISLR, ISM1, ISYNA1, ITGA11, ITGA5, ITGAV, ITGB5, ITGBL1, JAM3, JCAD, JPH3, KANK4, KCND2, KCNE4, KDELR3, KERA, KIAA1755, KIF3C, L1CAM, LAMA2, LAMB1, LARP6, LBH, LDB2, LDOC1, LEF1, LGALS1, LHFPL6, LIMS2, LMCD1, LOX, LOXL1, LOXL2, LOXL3, LOXL4, LPCAT4, LRCH2, LRP12, LRRC15, LRRC17, LRRC32, LRRN2, LRRN4CL, LTBP2, LTBP3, LTBP4, LUM, LZTS2, MAGED4B, MAGEH1, MAGEL2, MAMSTR, MAP1A, MAP3K12, MARVELD1, MATN3, MCRIP1, MDK, MEDAG, MEIS3, MEOX1, MEST, MEX3B, MFAP4, MFAP5, MFGE8, MFRP, MGP, MICAL2, MKX, MLLT11, MMP11, MMP14, MMP17, MMP19, MMP2, MMP23B, MN1, MOV10L1, MOXD1, MRAS, MRC2, MRGPRF, MSC, MSRB3, MT1E, MXRA5, MXRA7, MXRA8, MYH10, MYL3, MYL6B, MYL9, NAALADL1, NACAD, NALCN, NAP1L3, NAT14, NBL1, NCKAP5L, NDN, NFATC4, NGF, NID2, NINJ2, NKAIN4, NKD2, NKX3-2, NLGN2, NNMT, NOG, NOTCH3, NOX4, NPR3, NPTX2, NPTXR, NREP, NRK, NRSN2, NTM, NTNG2, NUAK1, NUDT10, NUDT11, NUMBL, NXN, OBSL1, OLFM2, OLFML1, OLFML2B, OLFML3, OMD, ORAI2, OXT, P3H1, P3H3, P4HA3, PALLD, PALM, PARD6G, PBX3, PCDH7, PCDHB2, PCDHB3, PCDHB4, PCDHB5, PCDHGA3, PCOLCE, PCYT1B, PDGFB, PDGFC, PDGFRA, PDGFRB, PDGFRL, PDLIM2, PDLIM3, PDLIM4, PDLIM7, PDPN, PEA15, PGF, PHC2, PHLDB1, PHYHIPL, PIANP, PKD2, PKIG, PKM, PKP1, PLA2G5, PLAC9, PLAT, PLAU, PLOD1, PLOD2, PLPP4, PLPP7, PLPPR3, PLSCR3, PLTP, PLXDC2, PLXNA1, PLXND1, PMEPA1, PMP22, PNMA8A, PNMA8B, PODN, PODNL1, POGLUT2, POMC, POSTN, PPIC, PPP1R14A, PRAF2, PRDM6, PRELP, PRICKLE1, PRKD1, PRR16, PRRX1, PRSS23, PTGER3, PTH1R, PTHLH, PTK7, PTMS, PTPRN, PXDN, PYCR1, QPRT, RAB31, RAB34, RAB3IL1, RADIL, RAE1, RAMP2, RARRES2, RASGRF2, RASL10B, RASL12, RBMS1, RBP1, RCN3, REEP2, RGS4, RHOBTB1, RHOBTB3, RILPL1, RING1, RND2, RNF144A, ROR2, RTL8B, RTN4RL2, RUNX2, SALL2, SALL4, SAMD11, SCAMP1, SCARF2, SCHIP1, SCT, SCUBE3, SDC2, SELENOM, SEMA4C, SERPINE1, SERPINF1, SERPING1, SERPINH1, SFRP2, SFRP4, SFXN3, SGCE, SH3KBP1, SH3PXD2B, SHANK1, SHB, SHC4, SHF, SHISA2, SHISA4, SLC22A17, SLC24A2, SLC24A3, SLC29A4, SLC39A13, SLC39A14, SLC45A1, SLC47A1, SLC4A3, SMARCD3, SMIM10, SMIM3, SMO, SMTNL2, SMURF2, SNAI1, SNAI2, SNRPB, SORBS3, SORCS2, SOX11, SOX4, SPACA6, SPARC, SPHK1, SPOCD1, SPOCK1, SPON1, SPON2, SPSB1, SPSB4, SRPX, SRPX2, SRRM3, SSC5D, ST3GAL4, ST6GAL2, ST6GALNAC5, ST8SIA2, STC2, STEAP1, STON1, STRA6, SUGCT, SULF1, SV2A, SYCE1L, SYDE1, SYNC, SYNDIG1, SYT3, TAFA5, TAGLN, TCEA2, TCEAL7, TCF4, TCF7L1, TEAD2, TENM3, TENM4, TGFB1, TGFB1I1, TGFB2, TGFB3, TGFBI, TGIF2, THBS2, THBS3, THPO, THY1, TIMP1, TIMP2, TIMP3, TMEFF1, TMEM119, TMEM121, TMEM158, TMEM169, TMEM185B, TMEM200B, TMEM204, TMEM240, TMEM45A, TMEM47, TMEM65, TMSB15A, TNC, TNFAIP6, TNFSF4, TPBG, TPM1, TPM2, TPST1, TRAF1, TRIB2, TRO, TSHZ3, TSPAN4, TSPAN9, TUB, TUBA1A, TUBB3, TUBB6, TUSC3, TWIST1, TWIST2, UBE2E2, UBE2QL1, UBTD1, UCHL1, VASH2, VASN, VAT1, VCAN, VEGFB, VEGFC, VGLL3, VIM, VKORC1, VSTM4, WDR86, WNT11, WNT2, WTIP, YPEL4, ZCCHC24, ZEB1, ZFHX4, ZFPM2, ZNF362, ZNF365, ZNF423, ZNF469, ZNF512B, ZNF516, ZNF521, ZNF574, ZNF853, ZSWIM4
Column: Table_3.XLSX-Sheet1-Unnamed_2

Paper: PMC6978879
